Source: Rummagene, which extracts columns of genes from supplementary tables. Genes are given as human symbols even where the study used another organism, and not in the table's order.

Genes (6): IL10, ICAM1, CD14, CCL2, IL6, NFKB1
Column: je-23-457.nxml--Gene
Caption: The minor allele frequencies (MAFs) for the selected 7 SNPs are shown in Table **2**  Single-nucleotide polymorphism characteristics among study participantsIL-6IL-10ICAM-1TNF-αMCP-1CD14NF-kB1

Paper: PMC3834284
